Paper: PMC10795309
Gene lists read by software from the paper's tables and supplementary files (Rummagene). Names were converted to human gene symbols, whatever the organism studied; row order is not kept.

Column: 12967_2023_Article_4845.nxml-Table_2-Gene_name
Genes (10): CDCA8 EZH2 G6PD HAVCR1 KIF20A KPNA2 MEX3A MYCN NDRG1 SLC1A7
